Source: Rummagene, which extracts columns of genes from supplementary tables. Genes are given as human symbols even where the study used another organism, and not in the table's order.

Genes (10): ADAM17 IGFBP5 IGFBP3 IGF2R IGFBP6 IGFBP7 IGF1R IGFBP1 IGFBP2 IGFBP4
Column: ppat.1004988.s009.pdf-0-Unnamed_0
Caption: previously described [61]. Real-time PCR was conducted using Roche Lightcycler480, primers are described in **S1 Table**  Real-time primers used in this study.(PDF)  Click here for additional data file

Genes (13): HDAC5 HDAC7 HDAC2 HDAC4 HDAC3 HDAC10 HDAC8 HDAC6 HDAC9 NCOR1 HDAC11 NCOR2 HDAC1
Column: ppat.1004988.s009.pdf-0-Unnamed_3

Paper: PMC4479471
